Source: Rummagene, which extracts columns of genes from supplementary tables. Genes are given as human symbols even where the study used another organism, and not in the table's order.

Genes (11): ACSS2 DNAJC12 EP300 HK3 KAT2A KLHL32 MBD3 NAA20 PTPA SLC25A1 TADA2B
Column: v1.xml-Table_2-Regulator

Paper: PMC13801530
